Paper: PMC5187911
Gene lists read by software from the paper's tables and supplementary files (Rummagene). Names were converted to human gene symbols, whatever the organism studied; row order is not kept.

Column: ijms-17-02111.nxml--Gene
Caption: a first distinction, all autoinflammatory syndromes can be divided in monogenic HAIDs (listed in **Table 1**)  Genetic characterization of the hereditary autoinflammatory disorders with their pattern of inheritanceMEFVTNFRSF1AMVKNLRP3IL1RNLPIN2NOD2/CARD15NLRP12PSMB8TMEM173PSTPIP1CECR1NLRP7
Genes (12): ADA2, PSMB8, NLRP12, NLRP3, MEFV, TNFRSF1A, IL1RN, NLRP7, MVK, STING1, LPIN2, PSTPIP1
